Paper: PMC10853898
Source: Rummagene, which extracts columns of genes from supplementary tables. Genes are given as human symbols even where the study used another organism, and not in the table's order.

Column: CNS-30-e14605-s001.pdf-1-Unnamed_0
Genes (37): ENDOU HTRA1 HTRA2 KLK11 KLK6 KLK7 KLK8 LONP1 MASP1 PRSS1 PRSS12 PRSS2 PRSS21 PRSS22 PRSS23 PRSS27 PRSS3 PRSS33 PRSS35 PRSS36 PRSS37 PRSS38 PRSS41 PRSS48 PRSS51 PRSS53 PRSS54 PRSS55 PRSS56 PRSS57 PRSS58 PRSS8 ST14 STEAP1 TMPRSS15 TMPRSS2 TPSG1
